Source: Rummagene, which extracts columns of genes from supplementary tables. Genes are given as human symbols even where the study used another organism, and not in the table's order.

Genes (90): ABCA6 ADAMTS3 AFMID ANKRD1 ARHGAP36 BTNL9 CCDC88B CDK15 CEMIP CES1 CHST8 COL16A1 CRHR2 CXCL14 CYP27B1 DLC1 DLX1 DLX2 DLX5 DLX6 DRAXIN EGR3 F2RL1 FAM222A FEZF1 FMO1 FOSL2 FOXR1 FRMPD1 FZD10 GPR156 H2AC11 HGF HOXB7 HOXB8 HOXC6 HOXC8 HTR6 IL34 INAVA ITGA9 ITGB6 KCNA5 KIZ KRTAP5-10 LPL LRRC15 LYPD6B MAMDC2 MYO5B NEUROD2 NEUROD6 NEXN NMRK2 NPAS1 NPR3 NRGN OLIG2 OTOG PCSK9 PDYN PENK PITPNC1 PROB1 PTPRT RAB26 RASSF2 RBFOX3 RXRG S1PR5 SHISA2 SIX3 SLC17A7 SLC24A2 SLC26A4 SLC47A1 SLITRK6 SNCB SP9 ST3GAL1 STAC3 SYT10 TBX3 TMPRSS13 TRMT9B TSPAN9 UNC5A UNC5D UTS2R VAX1
Column: 41380_2023_1997_MOESM8_ESM.xlsx-STable2_RNAseq_DEGs_D50-gene_id
Caption: Supplementary Tables 1-16

Genes (93): ABCA6 ADAMTS3 AFMID ANKRD1 ARHGAP36 BTNL9 CCDC88B CCL18 CDK15 CEMIP CES1 CHST8 COL16A1 CRHR2 CXCL14 CYP27B1 DGKK DLC1 DLX1 DLX2 DLX5 DLX6 DRAXIN EGR3 F2RL1 FAM222A FEZF1 FMO1 FOSL2 FOXR1 FRMPD1 FZD10 GPR156 H2AC11 HGF HOXB7 HOXB8 HOXC6 HOXC8 HTR6 IL34 INAVA ITGA9 ITGB6 KCNA5 KIZ KRTAP5-10 LPL LRRC15 LYPD6B MACF1 MAMDC2 MYO5B NEUROD2 NEUROD6 NEXN NMRK2 NPAS1 NPR3 NRGN OLIG2 OTOG PCSK9 PDYN PENK PITPNC1 PROB1 PTPRT RAB26 RASSF2 RBFOX3 RXRG S1PR5 SHISA2 SIX3 SLC17A7 SLC24A2 SLC26A4 SLC47A1 SLITRK6 SNCB SP9 ST3GAL1 STAC3 SYT10 TBX3 TMPRSS13 TRMT9B TSPAN9 UNC5A UNC5D UTS2R VAX1
Column: 41380_2023_1997_MOESM8_ESM.xlsx-STable2_RNAseq_DEGs_D50-gene_name
Caption: Supplementary Tables 1-16

Genes (75): ANKRD34B AP1S2 APOL2 APOL4 APOL6 ARID5A B2M BTN3A2 BTN3A3 C1QL1 CACNG5 CASP7 CFI CRY1 CSF1 DACT2 DTX3L EEF2K EGR1 ETV6 FABP5 FOS FZD5 GAB1 GBP2 GFAP HELB HLA-A HLA-B HLA-C HLA-DRA HLA-DRB5 HLA-E HLA-F HOPX HPD IBSP IDO1 IFI16 IL6ST IQGAP2 IRF1 ITK JUNB KCNN2 LIX1 MAPK4 MCUB MRC2 NAMPT NLRC5 NMI NNMT OSMR P2RY6 PARP9 PCGF5 PKHD1 PLAAT4 PLCD3 PLSCR1 PSMB8 PSMB9 PSRC1 SECTM1 SMOC2 SOCS3 SORT1 STAT1 STAT3 TAP1 TENT5B ZC3HAV1 ZFYVE28 ZNF878
Column: 41380_2023_1997_MOESM8_ESM.xlsx-STable6_RNAseq_DEGs_All-gene_id; 41380_2023_1997_MOESM8_ESM.xlsx-STable6_RNAseq_DEGs_All-gene_name
Caption: Supplementary Tables 1-16

Genes (30): AP1S2 B2M BATF3 BTN3A2 BTN3A3 CRY1 DTX3L EVA1C F3 HLA-A HLA-B HLA-C HLA-F HOPX IFI6 IRF1 ISG15 NLRC5 NMI PARP9 PCGF5 PRDX6 PSMB8 PSMB9 RTL5 SECTM1 SMARCA1 SORT1 STAT1 TAP1
Column: 41380_2023_1997_MOESM8_ESM.xlsx-STable8_RNAseq_WGCNA-Genes_in_lightyellow_module; 41380_2023_1997_MOESM8_ESM.xlsx-STable8_RNAseq_WGCNA-Unnamed_1
Caption: Supplementary Tables 1-16

Genes (1469): A1BG AAMDC AARS1 ACAA2 ACADVL ACOT7 ACSS1 ACTG1 ACTL6A ACTL6B ACTN1 ACTR2 ADAM12 ADCY2 ADGRA2 ADGRG1 ADGRV1 ADH5 AEBP1 AGTRAP AHCY AHNAK AK4 AK5 AKIRIN2 AKR1B1 AKR7A2 AKT3 ALDH7A1 ALDH9A1 ALX1 ALYREF AMOTL1 ANAPC11 ANAPC16 ANGPT1 ANGPTL4 ANK2 ANK3 ANKHD1 ANKRD28 ANP32A ANP32B ANP32E ANXA2 ANXA5 ANXA6 AOPEP AP1S2 APC APCDD1 APRT ARF1 ARG2 ARHGAP11A ARHGAP31 ARHGEF40 ARID1A ARL6IP1 ARL6IP4 ARL6IP6 ARLN ARPP21 ASCL1 ASF1B ASPM ASRGL1 ATAD2 ATAD5 ATP1A3 ATP5F1B ATP5MC2 ATP5ME ATP5MF ATP5PO ATP6V0E1 ATRAID AURKA AURKB B2M B3GAT1 BAMBI BANF1 BARD1 BARHL1 BARHL2 BASP1 BAX BAZ1A BAZ1B BCL7A BCL7C BEX3 BGN BIRC5 BLCAP BLOC1S1 BLVRB BMP7 BNIP3L BOC BRCA1 BRCA2 BRD7 BRI3 BSG BTBD3 BUB1 BUB1B BUB3 BZW2 C12orf57 C1QL1 C1orf122 C21orf58 CADM2 CADM3 CALD1 CALM1 CALM3 CALR CALU CAMK2N1 CANX CAPN2 CAPNS1 CAPZB CARHSP1 CAST CAVIN1 CAVIN3 CBLN1 CBX1 CBX3 CCAR1 CCDC14 CCDC167 CCDC18 CCDC34 CCDC85B CCN1 CCN3 CCNA2 CCNB1 CCNB2 CCND1 CCNF CCNG1 CCT2 CD164 CD24 CD248 CD276 CD44 CD63 CD81 CD9 CD99 CDC20 CDC25B CDC25C CDC42EP1 CDC42EP5 CDC45 CDCA2 CDCA3 CDCA4 CDCA5 CDCA7L CDCA8 CDH11 CDH2 CDK1 CDK2 CDK2AP1 CDK4 CDK5R1 CDK5RAP2 CDKN2C CDKN2D CDKN3 CDO1 CDT1 CELF4 CELF5 CENPA CENPE CENPF CENPH CENPK CENPM CENPN CENPU CENPV CENPW CENPX CEP15 CEP152 CEP170 CEP55 CEP70 CEP78 CFAP298 CH25H CHAF1A CHCHD10 CHCHD2 CHCHD5 CHD7 CHEK1 CHID1 CHLSN CHMP2A CHPF CIB1 CIMAP3 CIP2A CIRBP CKAP2 CKAP2L CKAP4 CKAP5 CKB CKLF CKS1B CKS2 CLDN5 CLIC1 CLNS1A CLSPN CMC2 CNIH4 CNN2 CNN3 CNR1 CNTFR CNTLN CNTN2 CNTNAP2 CNTRL COA1 COL16A1 COL18A1 COL1A1 COL1A2 COL3A1 COL4A1 COL4A2 COL5A1 COL5A2 COL6A1 COL6A2 COL6A3 COLEC12 COMMD4 COMMD6 COPA COPB1 COPE COPG1 COPS9 COPZ1 CORO1C COX5B COX8A CPE CPNE2 CRABP1 CRABP2 CRB2 CREB3L1 CREB3L2 CRIP1 CRIP2 CRISPLD1 CRMP1 CRTAC1 CRTAP CRYAB CSE1L CSRNP3 CST3 CSTB CTCF CTNNA1 CTSB CTSD CTSK CTTNBP2 CXADR CXCR4 CXXC5 CYBA CYP2E1 CYRIA CYSTM1 CYTL1 DAAM1 DAB2 DAD1 DAP DAZAP1 DBF4 DBI DBN1 DCAF7 DCN DCTN3 DCX DCXR DDAH2 DDR2 DDX39A DECR1 DENND2B DEPDC1 DEPDC1B DHFR DHPS DHX9 DIAPH3 DKC1 DLGAP5 DLL3 DNAJB2 DNAJC21 DNAJC3 DNAJC9 DNALI1 DNER DNM3 DNMT1 DNPEP DNPH1 DOCK4 DPF1 DPF3 DSEL DSN1 DSTN DUT DYNC1I2 DYNC2I2 DYNLL1 E2F1 E2F2 E2F3 EBF3 ECH1 ECI1 ECI2 ECT2 EDNRA EEF1A1 EEF1D EEF1G EEF2 EFEMP2 EFNB1 EFNB3 EFS EGR1 EHD2 EIF1 EIF2S2 EIF3F EIF3G EIF3M EIF4A3 EIF4B EIF4EBP1 ELAVL1 ELAVL2 ELAVL4 ELK3 EMC2 EMC9 EMILIN1 EML4 EMP1 EMP2 EMP3 EMX1 ENG ENO1 ENSA ENY2 EOMES EPB41L2 ERC2 ERH ERP29 ESCO2 ETS1 EVA1B EVL EXOSC8 EZH2 F2R F2RL2 FABP7 FAM111A FAM114A1 FAM162A FAM89A FANCA FANCD2 FANCI FAU FBL FBLN2 FBLN5 FBN1 FBXO32 FCGRT FEN1 FERMT2 FEZ2 FEZF2 FGF14 FGFR1 FHL3 FIS1 FKBP10 FKBP11 FKBP14 FKBP3 FKBP7 FLNA FMN2 FN1 FNBP1L FOS FOSL2 FOXC1 FOXM1 FOXP1 FRMD6 FTH1 FTL FUS FXR1 FYN G2E3 G3BP1 G6PC3 GADD45G GALK1 GAP43 GAPDH GAS2L3 GCSH GDI1 GDI2 GET3 GFAP GGCT GGH GINS2 GINS4 GLI3 GLO1 GLRX5 GLT8D2 GLUL GMNN GMPS GNAO1 GNAS GNB2 GNG3 GNG5 GOLGA2 GPC2 GPI GPM6A GPM6B GPSM2 GPX4 GPX8 GREM1 GRIA2 GRIA4 GRIN2A GRIN2C GRN GSE1 GSN GSTA4 GSTO1 GSTP1 GTF2I GTSE1 GYPC H1-10 H1-2 H1-3 H1-4 H1-5 H2AC11 H2AC12 H2AC20 H2AX H2AZ2 H3-3A H3C2 H3C4 H3C8 H4C3 HACL2 HADH HADHA HAT1 HAUS1 HAUS8 HDGF HDGFL2 HDLBP HEATR5A HERPUD1 HES1 HES4 HES6 HEXB HEY2 HILPDA HIRIP3 HJURP HLA-A HLA-B HLA-C HM13 HMG20B HMGB1 HMGB2 HMGB3 HMGN1 HMGN2 HMGN3 HMGN5 HMMR HNRNPA0 HNRNPA1 HNRNPA2B1 HNRNPA3 HNRNPAB HNRNPD HNRNPF HNRNPH1 HNRNPH3 HNRNPL HNRNPM HNRNPR HNRNPU HNRNPUL1 HP1BP3 HSD17B10 HSP90B1 HSPA5 HSPA9 HSPB1 HTRA1 HYOU1 IARS1 ID4 IDH2 IER2 IER3 IFI16 IFI27L2 IFITM2 IFITM3 IFT25 IGF2BP1 IGFBP2 IGFBP4 IGFBP5 IGFBP7 IGFBPL1 IKBIP IL11RA IL6ST ILF2 ILF3 INA INHBA INHBB INSM1 IPO5 IPO9 IRAK1 IRX2 IRX3 ITGA11 ITGAV ITGB1 ITGB3BP ITGB4 ITGB5 ITM2B ITM2C ITPRIPL2 ITSN1 IVNS1ABP JAM2 JPH4 JPT1 JUN JUNB KANK2 KAT6B KCNQ2 KDELR1 KDELR2 KDELR3 KDM1A KHDRBS1 KHDRBS3 KHSRP KIAA0586 KIDINS220 KIF11 KIF14 KIF15 KIF18A KIF20A KIF20B KIF22 KIF23 KIF2C KIF3A KIF4A KIF5B KIF5C KIFAP3 KIFC1 KLC1 KLF13 KLHDC8B KMT5A KNL1 KNSTRN KPNA2 KPNB1 KRT10 KRT18 KRT8 KRTCAP2 KTN1 LAMA4 LAMB1 LAMB2 LAMC1 LAMP2 LAMTOR1 LAPTM4A LAPTM4B LBR LDHB LGALS1 LGALS3 LGI1 LHFPL6 LHX1 LIG1 LIMA1 LIMD2 LIMS1 LMAN1 LMNA LMNB1 LMNB2 LMO4 LOX LOXL2 LPP LRP1 LRP10 LRPAP1 LRR1 LRRC17 LRRN1 LRRN3 LSM2 LSM3 LSM4 LSM5 LUM LY6H LZTS1 MAB21L1 MAB21L2 MACROH2A2 MAD2L1 MAD2L2 MAF MAGED2 MAGI1 MAGOH MAGT1 MAP1B MAP3K20 MAP4K4 MAP6 MAPK8 MAPT MARCKS MARCKSL1 MARVELD1 MAT2A MAZ MCM10 MCM2 MCM3 MCM4 MCM5 MCM7 MDGA1 MDK MEF2A MELK MEST METRN MEX3A MFAP2 MFNG MGAT1 MGP MGST1 MIB1 MICOS10 MIF MIS18A MIS18BP1 MKI67 MLEC MLF1 MLLT11 MMP14 MMP2 MND1 MPST MRC2 MRPL11 MRPL20 MRPL51 MRPL57 MRPS34 MRPS6 MSN MSX1 MSX2 MT-CO2 MTDH MTHFD1 MTHFD1L MTHFD2 MTSS1 MXD3 MXRA8 MYBL2 MYDGF MYEF2 MYH9 MYL12A MYL9 MYO10 MYO1B MYT1L MZT1 NAA38 NACA NAE1 NANS NAP1L1 NASP NBL1 NCAM1 NCAPD2 NCAPD3 NCAPG NCAPG2 NCAPH NCAPH2 NDC80 NDE1 NDUFA2 NDUFA3 NDUFAF8 NDUFB7 NDUFC2 NDUFS8 NEDD8 NEFL NEFM NEK2 NELFE NENF NES NEUROD2 NEUROD4 NFE2L2 NFIB NFIC NGRN NHERF1 NHERF2 NHLH1 NHP2 NID1 NIPBL NKD1 NKD2 NME4 NONO NOP53 NOP56 NOVA1 NPC2 NPM1 NR3C1 NR4A1 NREP NRN1 NSA2 NSD2 NSG1 NSG2 NSMCE4A NSMF NT5C NT5DC2 NTM NTRK1 NTRK2 NUCKS1 NUDC NUDCD2 NUDT1 NUDT11 NUDT12 NUDT5 NUF2 NUP107 NUP62 NUPR1 NUSAP1 OAF OBSL1 ODF2 OGFRL1 OIP5 OLFM1 OLFM2 OLFM3 OLFML1 OLFML3 ORC6 OST4 OSTC OTX2 P3H1 P4HA1 P4HA2 P4HB PABPC4 PAFAH1B3 PAICS PAK5 PALLD PALM2AKAP2 PARP1 PARP11 PARVA PAXX PBK PBRM1 PCDH18 PCLAF PCM1 PCNA PCOLCE PCP4 PCSK1N PCSK2 PDGFRA PDGFRB PDIA3 PDIA6 PDLIM1 PDLIM2 PDLIM4 PDLIM5 PDLIM7 PFDN5 PFKL PFN1 PFN2 PGAP1 PGLS PGM2L1 PHACTR4 PHC2 PHF19 PHF21B PHGDH PHIP PHOX2B PHPT1 PIF1 PIMREG PIN1 PKIA PKM PKMYT1 PLAAT3 PLAC9 PLEC PLEKHA4 PLK1 PLOD1 PLP2 PLS3 PLTP PLXDC2 PMEPA1 PMF1 PNRC2 POC1A PODXL2 POLD2 POLD3 POLR2E POLR2G POLR2J POLR2L POSTN POU2F2 POU3F3 PPIA PPIB PPIC PPIF PPIG PPM1G PPP1CA PPP1R15A PPP2R2B PPP4C PRC1 PRDM8 PRDX4 PRDX6 PREX1 PRKDC PRKX PRNP PRPF40A PRR11 PRRX1 PRRX2 PRTG PSAP PSIP1 PSMA4 PSMB1 PSMB2 PSMB3 PSMC3 PSMC5 PSME1 PSME2 PSRC1 PTBP1 PTEN PTGDS PTK7 PTMS PTPRO PTTG1 PUF60 PXDN PXMP2 PYCR1 QKI QPRT QSER1 RAB13 RAB2A RAB31 RAB32 RAB34 RAB3A RAB5IF RABAC1 RABL6 RACGAP1 RACK1 RAD21 RAD51AP1 RALY RANGAP1 RARA RBBP4 RBBP7 RBBP8 RBCK1 RBFOX2 RBM17 RBM8A RBMS1 RBMS3 RBMX RBP1 RCC2 RCN1 RCN3 RDX REEP2 REXO2 RFC1 RFC2 RFC3 RFC4 RFC5 RGMB RHEB RHNO1 RHOA RHOBTB3 RHOC RIF1 RIPPLY3 RNASEH2B RNASEH2C RND2 RNF181 RNF26 RNPS1 ROBO1 RORB RPA1 RPA2 RPA3 RPL10 RPL10A RPL11 RPL12 RPL13 RPL13A RPL14 RPL15 RPL17 RPL18 RPL18A RPL19 RPL21 RPL22 RPL22L1 RPL23 RPL23A RPL24 RPL26 RPL27 RPL27A RPL28 RPL29 RPL3 RPL30 RPL31 RPL32 RPL34 RPL35 RPL35A RPL36 RPL36A RPL36AL RPL37 RPL37A RPL38 RPL39 RPL4 RPL41 RPL5 RPL6 RPL7 RPL7A RPL8 RPL9 RPLP0 RPLP1 RPLP2 RPS10 RPS11 RPS12 RPS13 RPS14 RPS15 RPS15A RPS16 RPS17 RPS18 RPS19 RPS2 RPS20 RPS21 RPS23 RPS24 RPS25 RPS26 RPS27 RPS27A RPS27L RPS28 RPS29 RPS3 RPS3A RPS4X RPS4Y1 RPS5 RPS6 RPS7 RPS8 RPS9 RPSA RRAGD RRAS RRBP1 RRM1 RRM2 RSL1D1 RSPO3 RTKN2 RTN1 RTN4 RTRAF RUNX1 RUNX1T1 RUVBL2 S100A10 S100A11 S100A16 S100A4 S100A6 SAC3D1 SACK1D SAE1 SAP30 SAPCD2 SAT2 SBK1 SCAF11 SCG3 SDC1 SDC2 SEC11A SEC13 SEC24D SEC31A SEC61A1 SEC61B SEC61G SEC63 SELENOH SELENOM SELENOP SEMA5A SEPHS1 SEPTIN10 SEPTIN2 SERF2 SERP1 SERPINB6 SERPINH1 SERTAD1 SET SETBP1 SEZ6 SEZ6L2 SF1 SF3B2 SF3B5 SFPQ SGO1 SGO2 SH3BGRL3 SH3BP5 SH3KBP1 SH3PXD2A SHC1 SHCBP1 SHF SHTN1 SIVA1 SKA2 SKA3 SLA SLC16A3 SLC17A6 SLC17A7 SLC1A3 SLC1A5 SLC25A5 SLC25A6 SLC2A1 SLC38A2 SLC3A2 SLC44A1 SLC7A8 SLCO3A1 SLCO5A1 SLK SMARCA4 SMARCA5 SMARCB1 SMARCE1 SMC1A SMC2 SMC4 SNAI2 SNAP25 SNCA SND1 SNRNP40 SNRNP70 SNRPA SNRPC SNRPD1 SNRPD3 SNRPE SNRPF SNX17 SNX3 SNX5 SOBP SORBS3 SOX11 SOX12 SOX2 SOX21 SOX4 SOX5 SOX9 SPA17 SPAG5 SPARC SPATS2L SPC24 SPC25 SPCS2 SPDL1 SPINT2 SPOCK1 SPON2 SPRED1 SPRY1 SPRY2 SPTAN1 SQSTM1 SREK1 SRI SRP9 SRRM1 SRRM4 SRSF1 SRSF10 SRSF11 SRSF3 SRSF4 SRSF6 SRSF7 SSBP2 SSNA1 SSR1 SSR2 SSR3 SSR4 SSRP1 SSTR2 ST6GAL2 STAG2 STMN1 STMN2 STXBP1 STXBP6 SULF1 SUMO2 SUN2 SUPT16H SUZ12 SYMPK SYNCRIP SYNE1 SYNM SYT1 SYT4 TACC1 TACC3 TAF10 TAGLN TAGLN3 TALDO1 TCEAL9 TCF3 TCF4 TEAD1 TEAD2 TECR TENM2 TERF2IP TFAP2A TFDP1 TFDP2 TFG TGFB1 TGFB1I1 TGFBI TGIF1 THRAP3 THSD7A THY1 TIMELESS TIMM8B TIMP1 TJP1 TK1 TLE4 TLE5 TLN1 TLX3 TMA7 TMBIM4 TMBIM6 TMCO1 TMED10 TMED2 TMED9 TMEFF1 TMEFF2 TMEM106C TMEM119 TMEM163 TMEM179B TMEM205 TMEM237 TMEM256 TMEM263 TMEM97 TMOD3 TMPO TNC TNFRSF12A TNFRSF19 TNFRSF1A TNIP1 TOMM7 TOP1 TOP2A TOX3 TPBG TPI1 TPM2 TPM4 TPR TPT1 TPX2 TRA2B TRAM1 TRAPPC2L TRIB3 TRIM28 TRIM36 TRIM59 TRIO TRIOBP TRIP6 TRIR TRMT112 TROAP TSKU TSPAN13 TSTD1 TTC1 TTC3 TTC9B TTK TTR TTYH1 TUBA1A TUBA1B TUBB2A TUBB2B TUBB3 TUBB4A TUBB4B TUBB6 TUBG1 TWIST1 TWIST2 TXN2 TXNDC12 TXNDC5 TYMS UBA2 UBA52 UBALD2 UBB UBE2C UBE2I UBE2QL1 UBE2S UBE2T UBXN4 UCHL1 UCP2 UGDH UHRF1 UNC5B UQCC2 UQCR10 UQCRB UQCRC1 UQCRQ UROS USO1 USP1 USP11 VAMP2 VAMP5 VASN VEGFA VEZF1 VGLL4 VIM VKORC1 VMP1 VRK1 WASF2 WBP1 WEE1 WIPI1 WLS WNT2B WNT5A WSCD2 WWC1 WWTR1 XKR4 XPO1 XRCC2 XRCC6 YBX3 YEATS4 YWHAG YWHAQ ZBTB18 ZEB1 ZFHX3 ZFHX4 ZFP36L1 ZFP36L2 ZNF106 ZNF385A ZNF462 ZNF593 ZNF704 ZNF714 ZNRF3 ZWINT
Column: 41380_2023_1997_MOESM8_ESM.xlsx-STable10_ClusterMarkers-ROC_cell_cluster_markers
Caption: Supplementary Tables 1-16

Genes (1460): A1BG AAMDC AARS1 ACAA2 ACADVL ACOT7 ACSS1 ACTG1 ACTL6A ACTL6B ACTN1 ACTR2 ADAM12 ADCY2 ADGRA2 ADGRG1 ADGRV1 ADH5 AEBP1 AGTRAP AHCY AHNAK AK4 AK5 AKIRIN2 AKR1B1 AKR7A2 AKT3 ALDH7A1 ALDH9A1 ALX1 ALYREF AMOTL1 ANAPC11 ANAPC16 ANGPT1 ANGPTL4 ANK2 ANK3 ANKHD1 ANKRD28 ANP32A ANP32B ANP32E ANXA2 ANXA5 ANXA6 AOPEP AP1S2 APC APCDD1 APRT ARF1 ARG2 ARHGAP11A ARHGAP31 ARHGEF40 ARID1A ARL6IP1 ARL6IP4 ARL6IP6 ARLN ARPP21 ASCL1 ASF1B ASPM ASRGL1 ATAD2 ATAD5 ATP1A3 ATP5F1B ATP5MC2 ATP5ME ATP5MF ATP5PO ATP6V0E1 ATRAID AURKA AURKB B2M B3GAT1 BAMBI BANF1 BARD1 BARHL1 BARHL2 BASP1 BAX BAZ1A BAZ1B BCL7A BCL7C BEX3 BGN BIRC5 BLCAP BLOC1S1 BLVRB BMP7 BNIP3L BOC BRCA1 BRCA2 BRD7 BRI3 BSG BTBD3 BUB1 BUB1B BUB3 BZW2 C12orf57 C1QL1 C1orf122 C21orf58 CADM2 CADM3 CALD1 CALM1 CALM3 CALR CALU CAMK2N1 CANX CAPN2 CAPNS1 CAPZB CARHSP1 CAST CAVIN1 CAVIN3 CBLN1 CBX1 CBX3 CCAR1 CCDC14 CCDC167 CCDC18 CCDC34 CCDC85B CCN1 CCN3 CCNA2 CCNB1 CCNB2 CCND1 CCNF CCNG1 CCT2 CD164 CD24 CD248 CD276 CD44 CD63 CD81 CD9 CD99 CDC20 CDC25B CDC25C CDC42EP1 CDC42EP5 CDC45 CDCA2 CDCA3 CDCA4 CDCA5 CDCA7L CDCA8 CDH11 CDH2 CDK1 CDK2 CDK2AP1 CDK4 CDK5R1 CDK5RAP2 CDKN2C CDKN2D CDKN3 CDO1 CDT1 CELF4 CELF5 CENPA CENPE CENPF CENPH CENPK CENPM CENPN CENPU CENPV CENPW CENPX CEP15 CEP152 CEP170 CEP55 CEP70 CEP78 CFAP298 CH25H CHAF1A CHCHD10 CHCHD2 CHCHD5 CHD7 CHEK1 CHID1 CHLSN CHMP2A CHPF CIB1 CIMAP3 CIP2A CIRBP CKAP2 CKAP2L CKAP4 CKAP5 CKB CKLF CKS1B CKS2 CLDN5 CLIC1 CLNS1A CLSPN CMC2 CNIH4 CNN2 CNN3 CNR1 CNTFR CNTLN CNTN2 CNTNAP2 CNTRL COA1 COL16A1 COL18A1 COL1A1 COL1A2 COL3A1 COL4A1 COL4A2 COL5A1 COL5A2 COL6A1 COL6A2 COL6A3 COLEC12 COMMD4 COMMD6 COPA COPB1 COPE COPG1 COPS9 COPZ1 CORO1C COX5B COX8A CPE CPNE2 CRABP1 CRABP2 CRB2 CREB3L1 CREB3L2 CRIP1 CRIP2 CRISPLD1 CRMP1 CRTAC1 CRTAP CRYAB CSE1L CSRNP3 CST3 CSTB CTCF CTNNA1 CTSB CTSD CTSK CTTNBP2 CXADR CXCR4 CXXC5 CYBA CYRIA CYSTM1 CYTL1 DAAM1 DAB2 DAD1 DAP DAZAP1 DBF4 DBI DBN1 DCAF7 DCN DCTN3 DCX DCXR DDAH2 DDR2 DDX39A DECR1 DENND2B DEPDC1 DEPDC1B DHFR DHPS DHX9 DIAPH3 DKC1 DLGAP5 DLL3 DNAJB2 DNAJC21 DNAJC3 DNAJC9 DNALI1 DNER DNM3 DNMT1 DNPEP DNPH1 DOCK4 DPF1 DPF3 DSEL DSN1 DSTN DUT DYNC1I2 DYNC2I2 DYNLL1 E2F1 E2F2 E2F3 EBF3 ECH1 ECI1 ECI2 ECT2 EDNRA EEF1A1 EEF1D EEF1G EEF2 EFEMP2 EFNB1 EFNB3 EFS EGR1 EHD2 EIF1 EIF2S2 EIF3F EIF3G EIF3M EIF4A3 EIF4B EIF4EBP1 ELAVL1 ELAVL2 ELAVL4 ELK3 EMC2 EMC9 EMILIN1 EML4 EMP1 EMP2 EMP3 EMX1 ENG ENO1 ENSA ENY2 EOMES EPB41L2 ERH ERP29 ESCO2 ETS1 EVA1B EVL EXOSC8 EZH2 F2R F2RL2 FABP7 FAM111A FAM114A1 FAM162A FAM89A FANCA FANCD2 FANCI FAU FBL FBLN2 FBLN5 FBN1 FBXO32 FCGRT FEN1 FERMT2 FEZ2 FEZF2 FGF14 FGFR1 FHL3 FIS1 FKBP10 FKBP11 FKBP14 FKBP3 FKBP7 FLNA FMN2 FN1 FNBP1L FOS FOSL2 FOXC1 FOXM1 FOXP1 FRMD6 FTH1 FTL FUS FXR1 FYN G2E3 G3BP1 G6PC3 GADD45G GALK1 GAP43 GAPDH GAS2L3 GCSH GDI1 GDI2 GET3 GFAP GGCT GGH GINS2 GINS4 GLI3 GLO1 GLRX5 GLT8D2 GLUL GMNN GMPS GNAO1 GNAS GNB2 GNG3 GNG5 GOLGA2 GPC2 GPI GPM6A GPM6B GPSM2 GPX4 GPX8 GREM1 GRIA2 GRIA4 GRIN2A GRIN2C GRN GSE1 GSN GSTA4 GSTO1 GSTP1 GTF2I GTSE1 GYPC H1-10 H1-2 H1-3 H1-4 H1-5 H2AC11 H2AC12 H2AC20 H2AX H2AZ2 H3-3A H3C2 H3C4 H3C8 H4C3 HACL2 HADH HADHA HAT1 HAUS1 HAUS8 HDGF HDGFL2 HDLBP HEATR5A HERPUD1 HES1 HES4 HES6 HEXB HEY2 HILPDA HIRIP3 HJURP HLA-A HLA-B HLA-C HM13 HMG20B HMGB1 HMGB2 HMGB3 HMGN1 HMGN2 HMGN3 HMGN5 HMMR HNRNPA0 HNRNPA1 HNRNPA2B1 HNRNPA3 HNRNPAB HNRNPD HNRNPF HNRNPH1 HNRNPH3 HNRNPL HNRNPM HNRNPR HNRNPU HNRNPUL1 HP1BP3 HSD17B10 HSP90B1 HSPA5 HSPA9 HSPB1 HTRA1 HYOU1 IARS1 ID4 IDH2 IER2 IER3 IFI16 IFI27L2 IFITM2 IFITM3 IFT25 IGF2BP1 IGFBP2 IGFBP4 IGFBP5 IGFBP7 IGFBPL1 IKBIP IL11RA IL6ST ILF2 ILF3 INA INHBA INHBB INSM1 IPO5 IPO9 IRAK1 IRX2 IRX3 ITGA11 ITGAV ITGB1 ITGB3BP ITGB4 ITGB5 ITM2B ITM2C ITPRIPL2 ITSN1 IVNS1ABP JAM2 JPH4 JPT1 JUN JUNB KANK2 KAT6B KCNQ2 KDELR1 KDELR2 KDELR3 KDM1A KHDRBS1 KHDRBS3 KHSRP KIAA0586 KIDINS220 KIF11 KIF14 KIF15 KIF18A KIF20A KIF20B KIF22 KIF23 KIF2C KIF3A KIF4A KIF5B KIF5C KIFAP3 KIFC1 KLC1 KLF13 KLHDC8B KMT5A KNL1 KNSTRN KPNA2 KPNB1 KRT10 KRT18 KRT8 KRTCAP2 KTN1 LAMA4 LAMB1 LAMB2 LAMC1 LAMP2 LAMTOR1 LAPTM4A LAPTM4B LBR LDHB LGALS1 LGALS3 LGI1 LHFPL6 LHX1 LIG1 LIMA1 LIMD2 LIMS1 LMAN1 LMNA LMNB1 LMNB2 LMO4 LOX LOXL2 LPP LRP1 LRP10 LRPAP1 LRR1 LRRC17 LRRN1 LRRN3 LSM2 LSM3 LSM4 LSM5 LUM LY6H LZTS1 MAB21L1 MAB21L2 MACROH2A2 MAD2L1 MAD2L2 MAF MAGED2 MAGI1 MAGOH MAGT1 MAP1B MAP3K20 MAP4K4 MAP6 MAPK8 MAPT MARCKS MARCKSL1 MARVELD1 MAT2A MAZ MCM10 MCM2 MCM3 MCM4 MCM5 MCM7 MDGA1 MDK MEF2A MELK MEST METRN MEX3A MFAP2 MFNG MGAT1 MGP MGST1 MIB1 MICOS10 MIF MIS18A MIS18BP1 MKI67 MLEC MLF1 MLLT11 MMP14 MMP2 MND1 MPST MRC2 MRPL11 MRPL20 MRPL51 MRPL57 MRPS34 MRPS6 MSN MSX1 MSX2 MT-CO2 MTDH MTHFD1 MTHFD1L MTHFD2 MTSS1 MXD3 MXRA8 MYBL2 MYDGF MYEF2 MYH9 MYL12A MYL9 MYO10 MYO1B MYT1L MZT1 NAA38 NACA NAE1 NANS NAP1L1 NASP NBL1 NCAM1 NCAPD2 NCAPD3 NCAPG NCAPG2 NCAPH NCAPH2 NDC80 NDE1 NDUFA2 NDUFA3 NDUFAF8 NDUFB7 NDUFC2 NDUFS8 NEDD8 NEFL NEFM NEK2 NELFE NENF NES NEUROD2 NEUROD4 NFE2L2 NFIB NFIC NGRN NHERF1 NHERF2 NHLH1 NHP2 NID1 NIPBL NKD1 NKD2 NME4 NONO NOP53 NOP56 NOVA1 NPC2 NPM1 NR3C1 NR4A1 NREP NRN1 NSA2 NSD2 NSG1 NSG2 NSMCE4A NSMF NT5C NT5DC2 NTM NTRK1 NTRK2 NUCKS1 NUDC NUDCD2 NUDT1 NUDT5 NUF2 NUP107 NUP62 NUPR1 NUSAP1 OAF OBSL1 ODF2 OGFRL1 OIP5 OLFM1 OLFM2 OLFM3 OLFML1 OLFML3 ORC6 OST4 OSTC OTX2 P3H1 P4HA1 P4HA2 P4HB PABPC4 PAFAH1B3 PAICS PAK5 PALLD PALM2AKAP2 PARP1 PARVA PAXX PBK PBRM1 PCDH18 PCLAF PCM1 PCNA PCOLCE PCP4 PCSK1N PCSK2 PDGFRA PDGFRB PDIA3 PDIA6 PDLIM1 PDLIM2 PDLIM4 PDLIM5 PDLIM7 PFDN5 PFKL PFN1 PFN2 PGAP1 PGLS PGM2L1 PHACTR4 PHC2 PHF19 PHF21B PHGDH PHIP PHOX2B PHPT1 PIF1 PIMREG PIN1 PKIA PKM PKMYT1 PLAAT3 PLAC9 PLEC PLEKHA4 PLK1 PLOD1 PLP2 PLS3 PLTP PLXDC2 PMEPA1 PMF1 PNRC2 POC1A PODXL2 POLD2 POLD3 POLR2E POLR2G POLR2J POLR2L POSTN POU2F2 POU3F3 PPIA PPIB PPIC PPIF PPIG PPM1G PPP1CA PPP1R15A PPP2R2B PPP4C PRC1 PRDM8 PRDX4 PRDX6 PREX1 PRKDC PRKX PRNP PRPF40A PRR11 PRRX1 PRRX2 PRTG PSAP PSIP1 PSMA4 PSMB1 PSMB2 PSMB3 PSMC3 PSMC5 PSME1 PSME2 PSRC1 PTBP1 PTEN PTGDS PTK7 PTMS PTPRO PTTG1 PUF60 PXDN PXMP2 PYCR1 QKI QPRT QSER1 RAB13 RAB2A RAB31 RAB32 RAB34 RAB3A RAB5IF RABAC1 RABL6 RACGAP1 RACK1 RAD21 RAD51AP1 RALY RANGAP1 RARA RBBP4 RBBP7 RBBP8 RBCK1 RBFOX2 RBM17 RBM8A RBMS1 RBMS3 RBMX RBP1 RCC2 RCN1 RCN3 RDX REEP2 REXO2 RFC1 RFC2 RFC3 RFC4 RFC5 RGMB RHEB RHNO1 RHOA RHOBTB3 RHOC RIF1 RIPPLY3 RNASEH2B RNASEH2C RND2 RNF181 RNF26 RNPS1 ROBO1 RORB RPA1 RPA2 RPA3 RPL10 RPL10A RPL11 RPL12 RPL13 RPL13A RPL14 RPL15 RPL17 RPL18 RPL18A RPL19 RPL21 RPL22 RPL22L1 RPL23 RPL23A RPL24 RPL26 RPL27 RPL27A RPL28 RPL29 RPL3 RPL30 RPL31 RPL32 RPL34 RPL35 RPL35A RPL36 RPL36A RPL36AL RPL37 RPL37A RPL38 RPL39 RPL4 RPL41 RPL5 RPL6 RPL7 RPL7A RPL8 RPL9 RPLP0 RPLP1 RPLP2 RPS10 RPS11 RPS12 RPS13 RPS14 RPS15 RPS15A RPS16 RPS17 RPS18 RPS19 RPS2 RPS20 RPS21 RPS23 RPS24 RPS25 RPS26 RPS27 RPS27A RPS27L RPS28 RPS29 RPS3 RPS3A RPS4X RPS4Y1 RPS5 RPS6 RPS7 RPS8 RPS9 RPSA RRAGD RRAS RRBP1 RRM1 RRM2 RSL1D1 RSPO3 RTKN2 RTN1 RTN4 RTRAF RUNX1 RUNX1T1 RUVBL2 S100A10 S100A11 S100A16 S100A4 S100A6 SAC3D1 SACK1D SAE1 SAP30 SAPCD2 SAT2 SBK1 SCAF11 SCG3 SDC1 SDC2 SEC11A SEC13 SEC24D SEC31A SEC61A1 SEC61B SEC61G SEC63 SELENOH SELENOM SELENOP SEMA5A SEPHS1 SEPTIN10 SEPTIN2 SERF2 SERP1 SERPINB6 SERPINH1 SERTAD1 SET SETBP1 SEZ6 SEZ6L2 SF1 SF3B2 SF3B5 SFPQ SGO1 SGO2 SH3BGRL3 SH3BP5 SH3KBP1 SH3PXD2A SHC1 SHCBP1 SHF SHTN1 SIVA1 SKA2 SKA3 SLA SLC16A3 SLC17A6 SLC17A7 SLC1A3 SLC1A5 SLC25A5 SLC25A6 SLC2A1 SLC38A2 SLC3A2 SLC44A1 SLC7A8 SLCO3A1 SLCO5A1 SLK SMARCA4 SMARCA5 SMARCB1 SMARCE1 SMC1A SMC2 SMC4 SNAI2 SNAP25 SNCA SND1 SNRNP40 SNRNP70 SNRPA SNRPC SNRPD1 SNRPD3 SNRPE SNRPF SNX17 SNX3 SNX5 SOBP SORBS3 SOX11 SOX2 SOX4 SOX5 SOX9 SPA17 SPAG5 SPARC SPATS2L SPC24 SPC25 SPCS2 SPDL1 SPINT2 SPOCK1 SPON2 SPRED1 SPRY1 SPRY2 SPTAN1 SQSTM1 SREK1 SRI SRP9 SRRM1 SRRM4 SRSF1 SRSF10 SRSF11 SRSF3 SRSF4 SRSF6 SRSF7 SSBP2 SSNA1 SSR1 SSR2 SSR3 SSR4 SSRP1 SSTR2 ST6GAL2 STAG2 STMN1 STMN2 STXBP1 STXBP6 SULF1 SUMO2 SUN2 SUPT16H SUZ12 SYMPK SYNCRIP SYNE1 SYNM SYT1 SYT4 TACC1 TACC3 TAF10 TAGLN TAGLN3 TALDO1 TCEAL9 TCF3 TCF4 TEAD1 TEAD2 TECR TENM2 TERF2IP TFAP2A TFDP1 TFDP2 TFG TGFB1 TGFB1I1 TGFBI TGIF1 THRAP3 THSD7A THY1 TIMELESS TIMM8B TIMP1 TJP1 TK1 TLE4 TLE5 TLN1 TLX3 TMA7 TMBIM4 TMBIM6 TMCO1 TMED10 TMED2 TMED9 TMEFF1 TMEFF2 TMEM106C TMEM119 TMEM163 TMEM179B TMEM205 TMEM237 TMEM256 TMEM263 TMEM97 TMOD3 TMPO TNC TNFRSF12A TNFRSF19 TNFRSF1A TNIP1 TOMM7 TOP1 TOP2A TOX3 TPBG TPI1 TPM2 TPM4 TPR TPT1 TPX2 TRA2B TRAM1 TRAPPC2L TRIB3 TRIM28 TRIM36 TRIM59 TRIO TRIOBP TRIP6 TRIR TRMT112 TROAP TSKU TSPAN13 TSTD1 TTC3 TTC9B TTK TTR TTYH1 TUBA1A TUBA1B TUBB2A TUBB2B TUBB3 TUBB4A TUBB4B TUBB6 TUBG1 TWIST1 TWIST2 TXN2 TXNDC12 TXNDC5 TYMS UBA2 UBA52 UBALD2 UBB UBE2C UBE2I UBE2QL1 UBE2S UBE2T UBXN4 UCHL1 UCP2 UGDH UHRF1 UNC5B UQCC2 UQCR10 UQCRB UQCRC1 UQCRQ UROS USO1 USP1 VAMP2 VAMP5 VASN VEGFA VEZF1 VGLL4 VIM VKORC1 VMP1 VRK1 WASF2 WBP1 WEE1 WIPI1 WLS WNT2B WNT5A WSCD2 WWC1 WWTR1 XKR4 XPO1 XRCC2 XRCC6 YBX3 YEATS4 YWHAG YWHAQ ZBTB18 ZEB1 ZFHX3 ZFHX4 ZFP36L1 ZFP36L2 ZNF106 ZNF385A ZNF462 ZNF593 ZNF704 ZNF714 ZNRF3 ZWINT
Column: 41380_2023_1997_MOESM8_ESM.xlsx-STable10_ClusterMarkers-Unnamed_8
Caption: Supplementary Tables 1-16

Genes (364): AAK1 ACER3 ACSS1 ADAM9 ADD1 ADGRB2 ADGRG1 ADM AGO3 AKAP12 AKAP8L ANGPTL4 ANK2 ANXA5 AP1S2 AP2A1 APC APC2 ARF4 ARHGDIA ARLN ATOX1 ATP1B1 ATP1B2 ATP2B4 ATP5F1E ATP5IF1 ATP5ME ATP5MF ATP5MG ATP5MK ATP6V0C ATP6V0E2 ATP6V1F B2M B4GALNT4 BAALC BNIP3 BRI3 C18orf32 C1QL1 CACNA1A CACNG4 CADM1 CALM1 CALY CAP2 CCN2 CCND1 CCT6A CD44 CD47 CD63 CD81 CD99 CDH4 CELSR2 CFL1 CHPF CKLF CLU CNIH2 CNN3 CNTNAP2 COL1A2 COL4A1 COL4A2 COL6A1 COL6A2 COPRS COPS9 COTL1 COX17 COX5B COX6B1 COX6C COX7C CP CPE CRYAB CXXC5 CYB5R3 CYCS DAD1 DAG1 DBI DCLK1 DCLK2 DDAH1 DDIT4 DDR1 DLG5 DNAJA1 DNAJC1 DPCD DPYSL3 DPYSL5 DST EDNRB EEF1A1 EEF1A2 EEF1B2 EFCC1 EIF4G2 ELAVL3 ENC1 EPB41L3 EPHA3 EPN1 EVL FABP5 FABP7 FAM162A FAT3 FEZ1 FIBIN FIGN FJX1 FKBP4 FRMD4A FTH1 FTL FXYD6 FZD3 GANAB GAPDH GDI1 GDPD2 GFAP GNB2 GNG2 GNG5 GPC1 GPC3 GPM6B GRINA GUK1 GYG1 H3-3B HCFC1R1 HILPDA HLA-A HLA-B HLA-C HMGA2 HNRNPA2B1 HNRNPD HNRNPM HS6ST1 HSDL2 HSP90AA1 HSP90AB1 HSP90B1 HSPA8 HSPB1 HSPD1 HSPE1 HTRA1 IDH1 IER2 IFI16 IFITM1 IFITM2 IFITM3 IGFBP2 IGFBP4 IGFBP5 INSIG2 IQGAP2 ITGA6 ITM2B JAK1 JAM2 KCNG1 KIAA1958 KIF1A KIF5C LAPTM4B LDHA LGALS3 LGALS3BP LIFR LRP1 LRRN1 LRRN3 LY6H MAGED1 MAPKAP1 MDK METRN MFAP2 MGST3 MIEN1 MIF MKNK2 MMP24OS MSX1 MT-CO1 MT-CO2 MT-CO3 MT-CYB MT-ND1 MT-ND2 MT-ND3 MT-ND4 MT3 MXD4 MYL6 NAV1 NCALD NDFIP1 NDN NDUFA1 NDUFA3 NDUFAF8 NDUFB1 NDUFB2 NEO1 NES NEUROD1 NFIA NICOL1 NLGN2 NPAS3 NPDC1 NPM1 NR2F1 NR2F2 NSG2 NUDT3 OAZ2 ODC1 OLFM2 OLIG3 ONECUT2 OST4 P4HA1 PCSK1N PDPN PDZRN4 PEA15 PEG10 PFDN5 PFKL PGAM1 PGK1 PHF5A PHGDH PIEZO2 PLAAT3 PLD3 PLXNB2 PNRC1 PON2 PPIB PPP2R1A PRDX1 PRDX2 PREX1 PRMT2 PSAP PSRC1 PTGES3 PTMA PTN PTPRZ1 QKI QPRT RAB11B RAB6B RASGRP1 RBFOX1 RBP1 REXO2 RHOA RHOBTB3 RND3 RNF19A RPL10A RPL13 RPL18A RPL3 RPL30 RPL36 RPL37 RPL37A RPL41 RPL5 RPL9 RPLP0 RPS13 RPS2 RPS27 RPS28 RPS29 RPS3 RPS3A RRBP1 RSPO3 RTL8C RTN1 RTN4 S100B SAP30 SAT1 SCARB2 SEC61A1 SELENON SELENOW SEMA5B SEPTIN11 SERF2 SERPING1 SGO1 SH3BGRL3 SIPA1L1 SKA2 SLC25A6 SLC2A1 SLIT1 SMAD1 SNCA SNX3 SORT1 SOX4 SPTAN1 SQLE SSBP3 SSU72 STAT3 SYT1 SYT11 TCF12 TCF4 THSD7A TIMM8B TIMP2 TLE1 TMA7 TMED10 TMSB10 TMSB4X TNC TNFRSF1A TNIP1 TOMM5 TOMM7 TPBG TPI1 TRIM28 TSPAN18 TTYH3 TUBA1A TUBB2B TUBB3 UBL5 UQCR11 UQCRQ VIM WDR45B ZFYVE16 ZNF22 ZNHIT1 ZNRF3
Column: 41380_2023_1997_MOESM8_ESM.xlsx-STable13_DEGs-Gene_name
Caption: Supplementary Tables 1-16

Genes (76): ABR ANK2 APC ARMCX2 ASCC2 ATP7A BLCAP BMP1 C1QTNF4 C6orf52 CCL2 CD44 CLU CYP39A1 DDX49 DMD DTNA EDIL3 ERBB4 ERC2 FAM53C FBLN2 FEM1A FOXK1 FZD5 GAS7 GFAP GLIPR1 GPC3 GPR153 HELB HIPK1 HLA-A HLA-B IRF2 JUNB KLF6 LAMA2 LRRN3 MAK16 MAPK8IP3 MEGF11 MXD4 NAV1 NFASC NFIA NPPC NR2F1 NR2F2 NRCAM NRG1 ONECUT2 PAK3 PARP9 PCSK5 PDE4DIP PPARD PTGR2 RAB27A RAB6B SASH1 SEMA5A SESN1 SETMAR SNX14 SOCS2 SOCS3 SPARCL1 SSPN STAT3 TAOK2 ZFP36 ZNF224 ZNF230 ZNF354B ZNF446
Column: 41380_2023_1997_MOESM8_ESM.xlsx-STable15_cycling_vRGs_SCENIC-Unnamed_5
Caption: Supplementary Tables 1-16

Paper: PMC9986664
